Paper: PMC12005154
Source: Rummagene, which extracts columns of genes from supplementary tables. Genes are given as human symbols even where the study used another organism, and not in the table's order.

Column: jkae287_supplementary_data.docx-0-Gene
Genes (12): GATA4, HDDC2, IRX3, MAPRE2, MYO18B, PRKCA, SCN10A, SCN5A, TBX20, TBX5, WT1, ZFPM2
